Source: Rummagene, which extracts columns of genes from supplementary tables. Genes are given as human symbols even where the study used another organism, and not in the table's order.

Genes (70): AHCY ENPP1 LRRC8C CCND2 NDRG1 CDC6 IKZF4 SLC29A2 PRKCH SH3BGRL2 IL10 BMPR2 MYO1E RNH1 NRP1 HK2 IRF6 GPX4 PLAGL1 BCL2L1 RRAGD NCOA3 EMP1 PIM1 GPR65 SYNGR2 HIPK2 CCNE1 TNFRSF4 CXCL10 SERPINC1 MXD1 FGL2 GPR83 MYO1C NFKBIZ SLC1A5 P2RX4 BATF PRAF2 PHTF2 NFIL3 TLR7 MAPKAPK2 KLF6 PLPP1 CDCP1 IFITM3 SNX9 IL18R1 GSTO1 CASP3 POU2F1 FAH CD81 SPRED2 CKAP4 DCPS SERPINB6 AHNAK CCND3 ST3GAL4 ITGAV DHRS3 CYFIP1 SHE LRIG1 HUWE1 APLP1 IL2RB
Column: NIHMS808256-supplement-supp_table1.xlsx-LG1_Pathways_Down_-_Genes-IL2_Stat5_Signaling
Caption: identification of DHT-responsive gene networks that are up-regulated (Fig 1D left panel, Fig S2, **Supplementary Table 1**)

Genes (71): MYH9 TNFRSF11B CLDN11 STX4 THY1 EXOC4 CD99 TUBG1 RASA1 SRC HADH CRAT ADAM15 GNAI1 TJP1 NF2 ACTG1 DHX16 PFN1 ICAM2 ADAMTS5 NRAP CTNND1 ACTA1 LAMC2 CLDN7 INSIG1 SPEG CNN2 DSC3 CDH11 SHC1 MAP3K20 SDC3 SHROOM2 LAMA3 TSC1 ACTN4 MPZL1 SYK VAV2 YWHAH MSN PLCG1 AKT2 JUP SGCE CDH1 PCDH1 DLG1 SKAP2 ZYX VCL ACTB NECTIN4 CD276 INPPL1 NHERF4 CTNNA1 PALS1 B4GALT1 AMIGO1 MYH10 PIK3CB SYMPK ACTN1 CLDN8 MADCAM1 CD34 FBN1 CLDN4
Column: NIHMS808256-supplement-supp_table1.xlsx-LG1_Pathways_Down_-_Genes-Apical_Junction
Caption: identification of DHT-responsive gene networks that are up-regulated (Fig 1D left panel, Fig S2, **Supplementary Table 1**)

Genes (54): GCH1 HACL1 HMOX1 PTGES CRP CNDP2 PINK1 SLC1A5 GNMT ITIH1 PDLIM5 ABCC2 NMT1 ACSM1 PC DDAH2 MTHFD1 GSR ELOVL5 SAR1B G6PC1 AHCY PGD DHRS7 ACP2 GSS FAH HES6 NDRG2 SLC6A6 UGDH SERTAD1 TNFRSF1A TMEM97 JUP MT2A RETSAT FBLN1 CYP2E1 NPC1 CROT GSTO1 BLVRB PGRMC1 ATP2A2 CASP6 AKR1C2 CD36 IL1R1 ADH1C IGF1 ARG2 SHMT2 EPHX1
Column: NIHMS808256-supplement-supp_table1.xlsx-LG1_Pathways_Down_-_Genes-Xenobiotic_Metabolism
Caption: identification of DHT-responsive gene networks that are up-regulated (Fig 1D left panel, Fig S2, **Supplementary Table 1**)

Genes (11): GSR FTL G6PD PFKP PRDX2 HMOX2 MSRA GLRX2 ABCC1 GPX4 PDLIM1
Column: NIHMS808256-supplement-supp_table1.xlsx-LG1_Pathways_Down_-_Genes-Reactive_Oxygen_Species
Caption: identification of DHT-responsive gene networks that are up-regulated (Fig 1D left panel, Fig S2, **Supplementary Table 1**)

Genes (58): WSB1 P4HA2 MYH9 CA12 TPI1 LARGE1 SLC6A6 ERO1A TPD52 MT2A JUN DUSP1 GPI DCN HMOX1 GAPDH CCNG2 NFIL3 ATP7A TIPARP NDRG1 IER3 HEXA SIAH2 GBE1 ZNF292 MIF CAVIN3 EFNA1 B3GALT6 RRAGD HOXB9 CDKN1A KLHL24 PFKL VLDLR PDGFB SLC25A1 CASP6 PNRC1 KDELR3 ALDOC KLF6 CCN5 SDC2 ALDOA NAGK HDLBP AMPD3 KLF7 SELENBP1 CDKN1B BTG1 TPST2 PFKP CXCR4 TES SDC3
Column: NIHMS808256-supplement-supp_table1.xlsx-LG1_Pathways_Down_-_Genes-Hypoxia
Caption: identification of DHT-responsive gene networks that are up-regulated (Fig 1D left panel, Fig S2, **Supplementary Table 1**)

Genes (26): SEC31A KHSRP PDIA5 DCP1A CNOT4 KDELR3 ATP6V0D1 EXOSC10 FUS ERO1A EIF4A1 EIF4G1 CCL2 DCTN1 CKS1B SRPRA EXOSC2 EEF2 EXOSC9 BAG3 NFYB WIPI1 SPCS3 TUBB2A SHC1 H2AX
Column: NIHMS808256-supplement-supp_table1.xlsx-LG1_Pathways_Down_-_Genes-Unfolded_Protein_Response
Caption: identification of DHT-responsive gene networks that are up-regulated (Fig 1D left panel, Fig S2, **Supplementary Table 1**)

Genes (44): ADD3 ABCC1 VAV2 SFMBT1 MAP2K5 NFKB1 DAB2 NR1D2 VLDLR ERBB2 LAMC1 COL5A2 ICA1 FHL2 DUSP1 NEK7 MAP1B CDON PRDM2 SMAD3 INPP4B NRP1 RBPMS MGMT KCNMA1 PTPRM NFIB CAP2 PDLIM5 MTA1 TGFBR3 TJP1 CDKN1B GCNT1 INSIG1 PDGFRB ATRN SDC2 BMPR1A PTGFR DLG1 DDAH1 PRKAR2B SIPA1L1
Column: NIHMS808256-supplement-supp_table1.xlsx-LG1_Pathways_Down_-_Genes-UV_response_Down
Caption: identification of DHT-responsive gene networks that are up-regulated (Fig 1D left panel, Fig S2, **Supplementary Table 1**)

Genes (80): MYLK MYH9 CHRNA1 MYH8 CTF1 PLXNB2 RIT1 PDLIM7 RB1 SPEG GJA5 GPX3 SYNGR2 FLII FDPS LDB3 SIRT2 AK1 COL6A2 LARGE1 CKB NCAM1 SLN CD36 MEF2A PICK1 PTGIS TPM2 CLU TCAP COL15A1 DMD MYL2 DTNA MYL4 BIN1 MEF2D MYOG TNNI1 EFS OCEL1 PC MYH3 CDKN1A NAV2 HBEGF DAPK2 ERBB3 MB CRYAB SMTN MRAS FABP3 ACTN3 ATP2A1 ACTA1 AKT2 MYOM1 MYH2 MYH1 MAPRE3 COL3A1 ACSL1 MYO1C CRAT LAMA2 MYF6 SPTAN1 REEP1 PPFIA4 APOD EPHB3 ITGB5 SORBS1 CAMK2B SVIL ATP6AP1 IGF1 IFRD1 ADCY9
Column: NIHMS808256-supplement-supp_table1.xlsx-LG1_Pathways_Down_-_Genes-Myogenesis
Caption: identification of DHT-responsive gene networks that are up-regulated (Fig 1D left panel, Fig S2, **Supplementary Table 1**)

Genes (18): BRCA1 PKHD1 ATP6V0A4 FLOT2 AKAP7 B4GALT1 SHROOM2 ADAM10 RTN4RL1 LYPD3 IL2RB GSTM3 NCOA6 THY1 GHRL HSPB1 SULF2 CROCC
Column: NIHMS808256-supplement-supp_table1.xlsx-LG1_Pathways_Down_-_Genes-Apical_Surface
Caption: identification of DHT-responsive gene networks that are up-regulated (Fig 1D left panel, Fig S2, **Supplementary Table 1**)

Genes (27): ITIH1 RABIF C9 DPP4 MMP15 C3 C8A SIRT2 CSRP1 FGG FN1 CTSV SERPINB2 CLU MMP3 CD9 PDGFB THBS1 RGN PRSS23 S100A13 CTSH C1R FBN1 CAPN2 ANXA1 WDR1
Column: NIHMS808256-supplement-supp_table1.xlsx-LG1_Pathways_Down_-_Genes-Coagulation
Caption: identification of DHT-responsive gene networks that are up-regulated (Fig 1D left panel, Fig S2, **Supplementary Table 1**)

Genes (50): COL15A1 SQOR GPX4 PFKL HADH PTCD3 GPX3 MYLK ATP1B3 CDKN2C RIOK3 DLAT ADCY6 RETSAT SLC1A5 ITSN1 CS GADD45A CCNG2 NMT1 ACLY GPAT4 DHRS7 IMMT SLC25A1 BAZ2A ESRRA CRAT RREB1 LIFR SLC19A1 DHCR7 UCK1 TKT PDCD4 APLP2 PTGER3 UBC ACAA2 AGPAT3 ECHS1 ALDOA ACADM C3 DBT ETFB REEP6 FAH GBE1 PHYH
Column: NIHMS808256-supplement-supp_table1.xlsx-LG1_Pathways_Down_-_Genes-Adipogenesis
Caption: identification of DHT-responsive gene networks that are up-regulated (Fig 1D left panel, Fig S2, **Supplementary Table 1**)

Genes (82): MCM4 WEE1 MELK CHEK1 MKI67 RPA2 POLD2 RAD51C TIMELESS RANBP1 NUP205 RPA1 H2AZ1 TCF19 ZW10 RNASEH2A POLE4 MCM2 MCM3 RACGAP1 RAD51AP1 CDK4 POLA2 IPO7 SLBP MYBL2 PMS2 EIF2S1 RRM2 MCM7 PTTG1 CENPM UBE2T TACC3 KIF22 SMC1A POLE RFC3 AURKB DCLRE1B TUBB BIRC5 EZH2 NUDT21 POLD3 LIG1 PNN JPT1 PSIP1 TUBG1 DNMT1 CDCA8 EED PRKDC ATAD2 BUB1B DIAPH3 SPAG5 TP53 NASP H2AX NCAPD2 DEPDC1 CDKN1A PSMC3IP TMPO NOLC1 CTPS1 NUP153 MRE11 PCNA BRCA1 PRPS1 CCNE1 RFC2 POP7 CDC25B CSE1L MCM6 KIF4A E2F8 ASF1B
Column: NIHMS808256-supplement-supp_table1.xlsx-ES_Pathway_Up_-_Genes-E2F_Targets
Caption: identification of DHT-responsive gene networks that are up-regulated (Fig 1D left panel, Fig S2, **Supplementary Table 1**)

Genes (40): PRKAR2A PPP1CA RALB ARF1 ARHGDIA CDK2 PPP2R1B STAT2 CSNK2B CLTC E2F1 PLCG1 RIT1 ECSIT MKNK1 CFL1 NFKBIB CDKN1A SFN AKT1S1 PRKAA2 CDK4 EIF4E AP2M1 RPS6KA3 PFN1 GNA14 GRK2 PAK4 DUSP3 PTEN PIN1 TNFRSF1A UBE2N TRAF2 AKT1 PLA2G12A HRAS SQSTM1 ATF1
Column: NIHMS808256-supplement-supp_table1.xlsx-ES_Pathway_Up_-_Genes-PI3K_AKT_MTOR_Signaling
Caption: identification of DHT-responsive gene networks that are up-regulated (Fig 1D left panel, Fig S2, **Supplementary Table 1**)

Genes (72): EPHA2 ADA PRMT2 POLH JAG2 PCNA PMM1 CDH13 DDB2 DCXR H1-2 EPHX1 RB1 CTSD CEBPA TP53 MAPKAPK3 XPC ABCC5 AK1 SDC1 CCND3 SFN CCNK CDK5R1 INHBB BAIAP2 TNFSF9 RACK1 FDXR CD82 PTPN14 TRAF4 HRAS POM121 PITPNC1 NUPR1 H2AJ RAD51C VAMP8 BAX CDKN1A EPS8L2 TAX1BP3 PPM1D SEC61A1 MDM2 TCHH SERPINB5 TRAFD1 PTPRE IER3 CD81 NINJ1 TOB1 CDKN2B BTG2 IRAK1 NDRG1 RPL18 ABAT RAB40C ATF3 IER5 CASP1 BAK1 ST14 HSPA4L ALOX15B SLC3A2 RAP2B S100A4
Column: NIHMS808256-supplement-supp_table1.xlsx-ES_Pathway_Up_-_Genes-P53_Pathway
Caption: identification of DHT-responsive gene networks that are up-regulated (Fig 1D left panel, Fig S2, **Supplementary Table 1**)

Genes (64): LIG1 POLR2A PCNA NELFE POLR2H NPR2 TK2 NFX1 ELOA SMAD5 SDCBP POLA1 NCBP2 XPC NME3 POLR2F POLR3C POLD4 TSG101 VPS37D POLH DCTN4 AK1 SSRP1 NME4 COX17 PRIM1 SEC61A1 RFC3 RPA2 MPG AGO4 RAD51 APRT RFC2 TP53 SAC3D1 POM121 POLD3 NELFCD TAF10 SF3A3 ADA CANT1 VPS37B CETN2 TAF1C RFC5 POLR2G SURF1 DAD1 DGCR8 DDB2 POLA2 GPX4 GTF2F1 GTF2H1 ADRM1 POLR2I POLE4 GUK1 AAAS NUDT21 RRM2B
Column: NIHMS808256-supplement-supp_table1.xlsx-ES_Pathway_Up_-_Genes-DNA_Repair
Caption: identification of DHT-responsive gene networks that are up-regulated (Fig 1D left panel, Fig S2, **Supplementary Table 1**)

Genes (40): KRT19 MAF ADRM1 TPD52 ANKH ABHD2 PIAS1 HERC3 RPS6KA3 HOMER2 ELOVL5 MAP7 UBE2I SEC24D NDRG1 CCND3 NGLY1 ALDH1A3 SRF FKBP5 LMAN1 PGM3 PTK2B DNAJB9 APPBP2 STK39 AZGP1 MERTK CENPN ELL2 GSR IQGAP2 GNAI3 ABCC4 SPCS3 KRT8 AKT1 RAB4A ARID5B PDLIM5
Column: NIHMS808256-supplement-supp_table1.xlsx-ES_Pathway_Up_-_Genes-Androgen_Response
Caption: identification of DHT-responsive gene networks that are up-regulated (Fig 1D left panel, Fig S2, **Supplementary Table 1**)

Genes (66): MT2A NOLC1 E2F4 MKI67 NASP FBXO5 GINS2 POLA2 HMGN2 RACGAP1 HUS1 MTF2 EXO1 H2AZ1 PML UCK2 ODF2 LMNB1 RPA2 CDC25B E2F2 TNPO2 CDK4 TFDP1 NUSAP1 SMC1A TACC3 ATF5 MCM2 CHEK1 CDC6 H2AX JPT1 E2F1 H2BC12 CCNA2 SMAD3 EZH2 POLE PBK PTTG1 TPX2 STIL TMPO MCM3 PRC1 KPNA2 H2AZ2 BIRC5 AURKB INCENP MCM6 NSD2 TOP1 KIF22 MYBL2 PRMT5 KIF4A CDC7 SLC38A1 NUP98 PURA NUP50 CHAF1A EFNA5 NUMA1
Column: NIHMS808256-supplement-supp_table1.xlsx-ES_Pathway_Up_-_Genes-G2M_Checkpoint
Caption: identification of DHT-responsive gene networks that are up-regulated (Fig 1D left panel, Fig S2, **Supplementary Table 1**)

Genes (70): WASL PREX1 MARK4 TLK1 CEP192 SAC3D1 HDAC6 AKAP13 INCENP VCL ARHGEF12 DOCK4 TUBGCP2 EPB41L2 TAOK2 PDLIM5 NUMA1 ALMS1 PRC1 FBXO5 CAPZB PALLD STK38L TPX2 LRPPRC KIF1B KIF22 ACTN4 CDK5RAP2 NIN FLNA CKAP5 KIF3B TRIO MID1 KIF4A ABR PCGF5 MAPRE1 ITSN1 RACGAP1 KIF23 HOOK3 CLASP1 ARL8A LMNB1 ARHGEF11 KNTC1 SSH2 CEP72 UXT DYNLL2 ARHGDIA MYH9 WASF2 MYH10 CEP57 SPTAN1 BIN1 LATS1 SOS1 NUSAP1 CPAP SMC1A BIRC5 MYO1E RHOF ARHGAP4 RANBP9 FLNB
Column: NIHMS808256-supplement-supp_table1.xlsx-ES_Pathway_Up_-_Genes-Mitotic_Spindle
Caption: identification of DHT-responsive gene networks that are up-regulated (Fig 1D left panel, Fig S2, **Supplementary Table 1**)

Genes (30): ATF5 GUSB ATXN2 MVD ATF3 ACAT2 PMVK CXCL16 PDK3 TNFRSF12A ETHE1 FDPS NSDHL STX5 GNAI1 ANXA5 LPL DHCR7 NFIL3 PCYT2 CLU FADS2 MAL2 TMEM97 ABCA2 ALDOC TM7SF2 EBP S100A11 TP53INP1
Column: NIHMS808256-supplement-supp_table1.xlsx-ES_Pathway_Up_-_Genes-Cholesterol_Homeostasis
Caption: identification of DHT-responsive gene networks that are up-regulated (Fig 1D left panel, Fig S2, **Supplementary Table 1**)

Genes (72): SKAP2 PFN1 GAMT HADH MYH10 NRTN NECTIN2 ICAM5 CD99 MPZL1 DMP1 RAC2 EVL MSN VAV2 ACTN4 KCNH2 GNAI1 TAOK2 CRAT CDH11 ZYX RSU1 AMIGO1 SHC1 CDSN LIMA1 TUBG1 PALS1 CLDN14 CLDN19 CLDN7 CNN2 ADAM23 CDH1 CTNND1 NRXN2 ARPC2 TJP1 JUP LAMA3 COL9A1 CLDN4 MAPK13 RRAS NFASC MVD PLCG1 CAP1 CDH3 AKT2 ALOX15B WASL COL16A1 STX4 ACTB MADCAM1 CDH4 PTEN HRAS NECTIN4 VCL NEGR1 CLDN18 MYL9 EPB41L2 CD276 MYH9 RHOF THY1 GTF2F1 BAIAP2
Column: NIHMS808256-supplement-supp_table1.xlsx-ES_Pathway_Up_-_Genes-Apical_Junction
Caption: identification of DHT-responsive gene networks that are up-regulated (Fig 1D left panel, Fig S2, **Supplementary Table 1**)

Genes (41): IGF2R ATP6V1B1 TSG101 RER1 LMAN1 GBF1 GOLGA4 SEC24D ZW10 ERGIC3 STX16 COPE GOSR2 ARFIP1 GNAS GALC SNX2 ARFGEF1 NAPG SNAP23 CD63 RPS6KA3 ARF1 STAM SEC31A KIF1B AP1G1 AP2B1 ADAM10 VPS4B TPD52 TMED10 STX7 CTSC CLTC TOM1L1 OCRL ATP1A1 AP2M1 KRT18 DNM1L
Column: NIHMS808256-supplement-supp_table1.xlsx-ES_Pathway_Up_-_Genes-Protein_Secretion
Caption: identification of DHT-responsive gene networks that are up-regulated (Fig 1D left panel, Fig S2, **Supplementary Table 1**)

Genes (69): EIF4G2 SF3A1 LSM7 EIF2S1 CYC1 RPL14 ILF2 TFDP1 PRPF31 CDK2 IARS1 PSMC6 RUVBL2 ACP1 RPS5 EIF4A1 FAM120A DUT SYNCRIP KPNA2 RANBP1 CDK4 U2AF1 RPS3 SRPK1 LSM2 CAD SERBP1 POLD2 MCM6 GOT2 ERH MCM7 PPIA NCBP1 CTPS1 TUFM RNPS1 MCM4 UBE2L3 FBL PSMC4 XPO1 PSMB3 KARS1 SF3B3 TRIM28 RPL22 PABPC4 NCBP2 RACK1 MRPL23 PSMD8 SNRPD2 SNRPA1 H2AZ1 ETF1 MCM2 UBE2E1 RPL18 PCNA NOLC1 EIF4E KPNB1 CCNA2 CCT7 PPM1G RRM1 SRM
Column: NIHMS808256-supplement-supp_table1.xlsx-ES_Pathway_Up_-_Genes-Myc_Targets_V1
Caption: identification of DHT-responsive gene networks that are up-regulated (Fig 1D left panel, Fig S2, **Supplementary Table 1**)

Genes (56): ST14 TFAP2C DCXR NXT1 HMGCS2 ASS1 BTG3 KIF20A PTPN6 RNASEH2A NCOR2 IDH2 CELSR2 DUSP2 PTGES TH CDC6 ELOVL5 NHERF1 ETFB GALE DHCR7 AFF1 SLC29A1 UGDH FKBP5 XRCC3 CKB TPBG GINS2 TOB1 RABEP1 STIL HSPA4L FLNB AGR2 PKP3 CA12 OVOL2 FRK ABHD2 MAPK13 IMPA2 ADD3 UNC13B S100A9 SOX3 HOMER2 KRT19 OLFM1 EMP2 GFUS PRKAR2B SLC2A8 SFN DLG5
Column: NIHMS808256-supplement-supp_table1.xlsx-ES_Pathway_Up_-_Genes-Estrogen_Response_Late
Caption: identification of DHT-responsive gene networks that are up-regulated (Fig 1D left panel, Fig S2, **Supplementary Table 1**)

Genes (27): CDKN1C SMURF2 ID1 HIPK2 SMAD1 SLC20A1 ENG CDH1 TRIM33 BMPR2 CDK9 TJP1 SMAD3 IFNGR2 PPP1CA ID2 ID3 HDAC1 JUNB SPTBN1 SKI MAP3K7 NCOR2 SKIL SMAD6 BCAR3 UBE2D3
Column: NIHMS808256-supplement-supp_table1.xlsx-ES_Pathway_Up_-_Genes-TGF_Beta_Signaling
Caption: identification of DHT-responsive gene networks that are up-regulated (Fig 1D left panel, Fig S2, **Supplementary Table 1**)

Genes (60): GCH1 DNAJB1 BSG CASP3 MRPL23 H2AX ALDOA CDK2 CNP FKBP4 JUNB SQSTM1 GPX3 POLR2H PPAT KLHDC3 PRKCD MAOA DNAJA1 STIP1 CREG1 CHKA DGAT1 HLA-F ALAS1 PSMC3 MGAT1 EPHX1 CYB5R1 SOD2 LHX2 AGO2 NPTX2 TYRO3 NXF1 CCK CYB5B KCNH2 BTG2 EIF2S3 CXCL2 CDC34 RXRB ATF3 HYAL2 CLCN2 ARRB2 FEN1 PARP2 BTG3 CCND3 CLTB CCNE1 BAK1 OLFM1 CDKN2B RAB27A MSX1 COL2A1 TCHH
Column: NIHMS808256-supplement-supp_table1.xlsx-ES_Pathway_Up_-_Genes-UV_Response
Caption: identification of DHT-responsive gene networks that are up-regulated (Fig 1D left panel, Fig S2, **Supplementary Table 1**)

Genes (60): ALDH6A1 CASP7 MFN2 COX15 CPT1A SLC25A11 IDH2 IDH3G UQCRC1 GPX4 TIMM10 ALAS1 GLUD1 CS AFG3L2 COX17 SURF1 BAX TIMM50 ATP6V1D NDUFV1 SDHA ATP6V1G1 ATP6V0B MRPL11 HTRA2 COX5B OGDH SDHD GPI ETFDH NDUFS8 SDHC NDUFS2 ABCB7 BCKDHA ATP6AP1 ETFB NDUFA3 ATP6V0C ACADVL NDUFB8 OXA1L DLST POLR2F CYC1 MDH2 POR TIMM13 TCIRG1 ATP5F1D ATP5PO GOT2 NDUFS3 LRPPRC PDHX COX4I1 PMPCA NDUFA8 COX8A
Column: NIHMS808256-supplement-supp_table1.xlsx-ES_Pathway_Up_-_Genes-Oxidative_Phosphorylation
Caption: identification of DHT-responsive gene networks that are up-regulated (Fig 1D left panel, Fig S2, **Supplementary Table 1**)

Genes (11): CDK5R1 SHH TLE1 VLDLR PML THY1 LDB1 NRP2 RTN1 UNC5C MYH9
Column: NIHMS808256-supplement-supp_table1.xlsx-ES_Pathway_Up_-_Genes-Hedehog_Signaling
Caption: identification of DHT-responsive gene networks that are up-regulated (Fig 1D left panel, Fig S2, **Supplementary Table 1**)

Genes (65): ENO3 CRAT PCBD1 TP53INP2 MCEE CEL IDH3B BPHL ACAT2 AUH PSME1 ACADVL METAP1 ETFDH IDH1 EPHX1 HADH D2HGDH ELOVL5 BCKDHB GRHPR CPT1A UGDH KMT5A AADAT PDHB HSPH1 CD1D IDH3G CRYZ NBN ECHS1 GCDH ALDOA HAO2 MDH2 ALDH3A1 LGALS1 ME1 ADH7 HCCS GLUL SDHC ACOX1 ALAD MAOA NCAPH2 SDHA HSD17B7 PRDX6 NTHL1 IL4I1 DLST ACSL5 HMGCS2 REEP6 SDHD HIBCH NSDHL HSP90AA1 MIF H2AZ1 AOC3 DHCR24 CBR3
Column: NIHMS808256-supplement-supp_table1.xlsx-ES_Pathway_Up_-_Genes-Fatty_Acid_Metabolism
Caption: identification of DHT-responsive gene networks that are up-regulated (Fig 1D left panel, Fig S2, **Supplementary Table 1**)

Genes (40): INHBB DHRS3 KRT19 SOX3 PTGES RHOBTB3 IGF1R AFF1 ABHD2 NXT1 ZNF185 ADCY1 FKBP5 TOB1 ELF1 ELOVL5 CANT1 SEC14L2 PODXL ADD3 RHOD LAD1 CA12 NHERF1 ISG20L2 NCOR2 KRT18 AR SFN FLNB CLDN7 OVOL2 DHCR7 CBFA2T3 TFAP2C FRK CELSR2 TPBG TMEM164 MSMB
Column: NIHMS808256-supplement-supp_table1.xlsx-ES_Pathway_Up_-_Genes-Estrogen_Response_Early
Caption: identification of DHT-responsive gene networks that are up-regulated (Fig 1D left panel, Fig S2, **Supplementary Table 1**)

Genes (50): PTPRE TNIP2 SQSTM1 F2RL1 KLF9 PDLIM5 DUSP4 CFLAR ATF3 TNIP1 GCH1 IER3 JUNB NFE2L2 DUSP2 NFIL3 KLF6 LITAF KLF2 PTGER4 TNFSF9 BTG3 NFKB1 IFNGR2 NFAT5 IER2 TNFAIP2 CXCL2 IER5 SOD2 CCL2 NFKB2 NINJ1 EGR1 SLC16A6 RELB PHLDA2 SMAD3 F3 BTG2 PLEK HES1 FUT4 TRIP10 MAP3K8 CXCL11 TUBB2A CDKN1A RELA SPSB1
Column: NIHMS808256-supplement-supp_table1.xlsx-ES_Pathway_Up_-_Genes-TNFA_Signaling_VIA_NFKB
Caption: identification of DHT-responsive gene networks that are up-regulated (Fig 1D left panel, Fig S2, **Supplementary Table 1**)

Genes (20): PRDX6 FTL GPX3 GSR MSRA OXSR1 HMOX2 G6PD HHEX PRDX2 NQO1 NDUFS2 PFKP SOD2 GPX4 PDLIM1 ATOX1 PRDX1 JUNB PTPA
Column: NIHMS808256-supplement-supp_table1.xlsx-ES_Pathway_Up_-_Genes-Reactive_Oxygen_Species_Pathway
Caption: identification of DHT-responsive gene networks that are up-regulated (Fig 1D left panel, Fig S2, **Supplementary Table 1**)

Genes (88): GOT2 SLC25A10 TPI1 ABCB6 PPP2CB ARTN GMPPA P4HA2 AKR1A1 POLR3K CLN6 MPI IGFBP3 FUT8 PLOD1 DEPDC1 B4GALT7 PYGB EXT2 PSMC4 SLC37A4 SPAG4 NASP IL13RA1 GFPT1 ENO1 SDHC HAX1 HS6ST2 PPFIA4 NANP PKM CACNA1H ELF3 SOD1 PYGL PGAM2 HOMER1 PRPS1 TPBG FKBP4 CHST12 ADORA2B PPIA DPYSL4 GUSB B4GALT2 ENO2 CASP6 PFKP GALK1 LHX9 HSPA5 MERTK B3GNT3 GFUS RRAGD TALDO1 GPC3 IRS2 G6PD RBCK1 CLDN3 DSC2 CXCR4 PGM2 SLC16A3 NDUFV3 MDH2 MIF GALE ALDOA SDC1 B4GALT1 HDLBP ME1 PDK3 TGFA IDH1 IER3 PFKFB1 NSDHL SDC2 CHPF KIF2A VLDLR SOX9 KIF20A
Column: NIHMS808256-supplement-supp_table1.xlsx-ES_Pathway_Up_-_Genes-Glycolysis
Caption: identification of DHT-responsive gene networks that are up-regulated (Fig 1D left panel, Fig S2, **Supplementary Table 1**)

Genes (38): MCM4 DHFR GGA2 SKAP2 ATP6V1D CDKN1A ENO1 NFKBIB CTSC FDXR ALDOA NFIL3 G6PD SHMT2 PSMB5 GSR ADD3 ELOVL5 RAB1A NFYC RIT1 HMBS TM7SF2 RRM2 TUBG1 NHERF1 RPA1 EBP BTG2 PFKL TMEM97 DHCR7 VLDLR NMT1 TPI1 MCM2 GPI PSMC6
Column: NIHMS808256-supplement-supp_table1.xlsx-ES_Pathway_Up_-_Genes-MTORC1_signaling
Caption: identification of DHT-responsive gene networks that are up-regulated (Fig 1D left panel, Fig S2, **Supplementary Table 1**)

Genes (49): SEC31A CNOT6 EXOSC9 MTHFD2 ARFGAP1 CNOT4 RPS14 EDEM1 BAG3 FUS DCTN1 NFYA DNAJB9 SLC30A5 BANF1 EIF2S1 ERN1 PREB PARN ATF3 GOSR2 HSPA5 EIF4E WIPI1 ATP6V0D1 PDIA5 EXOSC1 NOLC1 H2AX LSM1 SDAD1 EIF2AK3 EIF4A2 SHC1 TATDN2 EIF4A1 CCL2 TUBB2A DCP1A WFS1 EDC4 EXOSC2 CEBPB EXOSC5 EIF4G1 SPCS3 EXOSC10 EXOSC4 IARS1
Column: NIHMS808256-supplement-supp_table1.xlsx-ES_Pathway_Up_-_Genes-Unfolded_Protein_Response
Caption: identification of DHT-responsive gene networks that are up-regulated (Fig 1D left panel, Fig S2, **Supplementary Table 1**)

Genes (48): CD38 EBP SQSTM1 CASP1 TNFRSF12A CASP9 CREBBP CFLAR HSPB1 SPTAN1 CLU IGF2R DNM1L GPX4 SATB1 WEE1 DAP FDXR CDK2 RELA KRT18 BTG3 PLCB2 BNIP3L IER3 BRCA1 CDKN1A ATF3 CASP7 CDC25B GNA15 IFITM3 BAX TSPO CASP4 HGF LMNA ERBB2 TIMP2 SLC20A1 GCH1 SOD2 PRF1 BTG2 GSR CASP3 ERBB3 BCL2L1
Column: NIHMS808256-supplement-supp_table1.xlsx-ES_Pathway_Up_-_Genes-Apoptosis
Caption: identification of DHT-responsive gene networks that are up-regulated (Fig 1D left panel, Fig S2, **Supplementary Table 1**)

Genes (38): NFIL3 BCL2L1 CD81 IGF1R SYNGR2 IFITM3 DHRS3 CCND3 CCNE1 CDCP1 CASP3 IGF2R GPX4 PHTF2 AHCY PRAF2 HUWE1 AHNAK IRF6 ADAM19 CDC6 FAH SHE MYO1C PRKCH SPRY4 BMPR2 MAP3K8 RRAGD HIPK2 UCK2 ENPP1 LRRC8C TNFSF11 MYO1E COL6A1 KLF6 NDRG1
Column: NIHMS808256-supplement-supp_table1.xlsx-ES_Pathway_Up_-_Genes-IL2_Stat5_Signaling
Caption: identification of DHT-responsive gene networks that are up-regulated (Fig 1D left panel, Fig S2, **Supplementary Table 1**)

Genes (49): TRIB3 RAP2B ANKRA2 PMM1 DDB2 IER5 TM7SF3 F2R DDIT4 SERPINB5 CDKN1A TM4SF1 IL1A HEXIM1 RAD51C RPS27L PROCR PTPN14 FAS MDM2 SFN PHLDA3 NUPR1 BAX NDRG1 FBXW7 FDXR RRAD S100A4 HMOX1 IRAG2 FGF13 GLS2 TAX1BP3 TGFA EPS8L2 CCNG1 IER3 RETSAT TNNI1 PERP PPM1D ZFP36L1 IFI30 PCNA BTG2 GADD45A SLC7A11 CTSF
Column: NIHMS808256-supplement-supp_table1.xlsx-LS_Pathways_Up_-_Genes-P53_Pathways
Caption: identification of DHT-responsive gene networks that are up-regulated (Fig 1D left panel, Fig S2, **Supplementary Table 1**)

Genes (63): MYBPH GSN SIRT2 MEF2C APOD IGF1 ADAM12 SORBS1 ACTN3 SLN MYL7 MYH1 FABP3 MEF2D MYH3 ACSL1 TNNC1 GNAO1 MAPRE3 SLC6A8 SCD LDB3 ITGB5 SMTN GPX3 MAPK12 ATP2A1 KCNH1 KLF5 AGL CLU CD36 EPHB3 NAV2 MYOG TAGLN MB CASQ2 MYL4 MYH2 COL6A3 LAMA2 CTF1 IFRD1 COX7A1 PSEN2 CDKN1A CAMK2B SPHK1 MRAS GJA5 COL1A1 PDLIM7 SGCD CRAT DMD SPEG HBEGF TNNI1 COL15A1 SPARC MYH8 RYR1
Column: NIHMS808256-supplement-supp_table1.xlsx-LS_Pathways_Up_-_Genes-Myogenesis
Caption: identification of DHT-responsive gene networks that are up-regulated (Fig 1D left panel, Fig S2, **Supplementary Table 1**)

Genes (53): TRIP10 NFKBIE PER1 TNIP1 AREG IL18 JUNB CDKN1A TNFAIP3 SPHK1 TNF TNFAIP8 EDN1 ZC3H12A IL15RA PTGS2 TNFAIP6 HBEGF TNC CCL20 CCL2 IL1A OLR1 DUSP2 GADD45A LIF CEBPB TRIB1 SOCS3 REL TUBB2A SERPINB2 PNRC1 PANX1 BTG3 NR4A3 IL7R BIRC3 IER3 MARCKS PFKFB3 GEM JUN IER5 CFLAR FJX1 SMAD3 ICOSLG BTG2 EHD1 STAT5A KLF4 SQSTM1
Column: NIHMS808256-supplement-supp_table1.xlsx-LS_Pathways_Up_-_Genes-TNFA_Signaling_Vis_NFKB
Caption: identification of DHT-responsive gene networks that are up-regulated (Fig 1D left panel, Fig S2, **Supplementary Table 1**)

Genes (72): TAGLN TGFBR3 LAMC2 DCN LAMA2 ENO2 HTRA1 PVR SLC6A8 COL1A1 SERPINE2 EMP3 SFRP4 VCAM1 CAPG PFN2 ECM2 FMOD SERPINH1 GEM DST VIM CRLF1 WIPF1 COL5A2 TNFAIP3 FN1 COL7A1 ITGAV PDGFRB LGALS1 TNC IGFBP2 ADAM12 SGCD CDH6 THY1 NOTCH2 FBLN5 DPYSL3 GJA1 AREG SPARC VEGFC ITGB5 COL5A1 IL15 FAS CXCL8 NT5E ITGB3 FLNA ABI3BP APLP1 GADD45A MMP2 COL6A3 IL32 PRRX1 GAS1 SLIT2 PCOLCE2 COL16A1 IL6 GLIPR1 FBN1 DAB2 PDLIM4 JUN TGM2 TNFRSF11B SDC4
Column: NIHMS808256-supplement-supp_table1.xlsx-LS_Pathways_Up_-_Genes-Epithelial_Mesenchymal_Transition
Caption: identification of DHT-responsive gene networks that are up-regulated (Fig 1D left panel, Fig S2, **Supplementary Table 1**)

Paper: PMC5364060 (part 2 of 3)
